Gene lists read by software from the paper's tables and supplementary files (Rummagene). Names were converted to human gene symbols, whatever the organism studied; row order is not kept.

Genes (82): LAPTM5, RPLP1, ATP5F1E, FTH1, SDCBP, UBC, AIF1, ARPC3, RPS28, CYBA, TPM3, DUSP1, UBE2D3, RHOA, SH3BGRL3, DNAJB1, PSAP, BTG1, HSPD1, PGK1, CORO1A, HSPH1, HLA-B, REL, YBX1, CSTB, NOP10, CAPZB, HSPA1A, ACTB, CALM1, HSPB1, GPX4, EIF4A1, RPS29, ENO1, COX4I1, GPBP1, EIF1, EEF1B2, SUB1, NPC2, ARPC1B, SLC25A5, SELENOK, TYROBP, PFN1, SERP1, TPT1, SAT1, FTL, CXCR4, RPLP2, ARHGDIB, SRGN, HSP90AA1, FAU, S100A11, PCBP1, PABPC1, EZR, UBA52, CD74, SERF2, CFL1, HLA-C, H3-3B, HSPE1, CLIC1, ARPC2, MCL1, DNAJB6, GPX1, SQSTM1, COTL1, HLA-DRA, TMSB4X, B2M, CST3, SRSF7, FCER1G, OAZ1
Column: Table_1.xlsx-Feuil1-gene_symbol
Caption: is principally defined by the specific expression of serglycin (SRGN) (Figures 1A, 2A and **Supplementary Table 1**)  Table presenting differential expressed genes found in cluster 9 as compared to others clusters in human fetal kidney cortex  Click here for additional data file

Paper: PMC8226023
